Paper: PMC12431770
Gene lists read by software from the paper's tables and supplementary files (Rummagene). Names were converted to human gene symbols, whatever the organism studied; row order is not kept.

Column: medi-103-e39385-s001.xlsx-SDC_1-AZGP1
Genes (642): LAT, CD3G, TNFRSF1A, KLRC3, GALR2, PLXNB2, KIR2DL1, APOBEC3C, NR1I2, EPGN, IL20, IL36R, BMP6, SEMA6C, CCR8, HDAC1, PPBP, PLAAT4, CCL17, CCR10, IFI30, RAET1E, MMP12, LALBA, IKBKG, SHC1, IL4R, CSF2RB, SYTL1, STAT1, ENDOU, TRPC4AP, HMOX1, SEMA4A, CALR, CSF1, IFNG, CHP1, BPIFA3, FGFR1, IL13, CTSB, FABP3, IFNL1, CCL11, TNFSF15, AGT, CD1A, THPO, TNFRSF17, REG1A, CD247, HRG, PPP4C, IL31RA, CDK4, SOCS3, CR2, IRF5, TGFB3, IL2RG, MIA, PSMC3, HLA-DOA, S100A7A, THBS1, CCL18, LCK, IL34, S100B, KIR2DL4, IL2RA, PSME1, FLT3LG, MARCO, MUC4, FCGR2B, CCL3, APLNR, CCR6, NEO1, APOD, IRF7, RSAD2, TIE1, XCL2, IL36B, GUCA2A, KLRD1, IL27, CSF3R, TNFRSF8, IL12B, FSHR, CSF2, RELB, ITK, TLR8, TUBB3, CCR3, CCR7, IL36G, IFITM1, MAVS, IL1R2, GRAP2, WFIKKN1, S1PR2, NFKBIA, TNFRSF14, CXCL1, S100A13, VDR, CCL2, KLRK1, APOBEC3G, IL22RA2, OGFR, PF4V1, FGFR2, CXCR5, TAP1, CCR1, CD4, TMSB15A, S100A16, SECTM1, IFNGR2, CD28, CD244, PI15, CXCL12, JAG2, RXRG, TRIM22, HCST, CD74, S100A8, CCL1, MBL2, APOBEC3A, IFNL2, IFNAR2, LCN1, TNF, IFNB1, DEFA4, S100A6, CXCL3, CARD11, TAP2, CSRP1, CXCR4, C3AR1, INHBC, HTR3D, GIPR, PI3, SDC2, CXCL13, HLA-C, PGLYRP2, PRTN3, PSMC5, HLA-B, PSMC4, TNFRSF13B, CKLF, ICOS, SEMA4D, SEMA6B, S100A1, DEFB105A, NR6A1, DUOX2, BMP4, CCL5, TXLNA, PTGFR, NPR1, IL1B, FCGR3B, CD40, KIR3DL3, SEMA4B, UCN2, NGF, IL1RN, DEFB118, FGF18, IL32, FABP9, CXCR2, IL21R, MX1, LEP, CCL8, APOBEC3H, INSL5, FCER1G, DLL4, HTN3, CDH1, LTBR, SEMA3C, NRTN, CYSLTR1, IL15RA, ACKR2, IGF2, INHBB, PSME3, TNFRSF10A, TNFRSF1B, TNFRSF25, S100A10, FPR2, PRLH, HTR3A, PRKCQ, SH2D1A, HSPA1L, MDK, EDNRB, TNFSF9, IL26, UMODL1, NRP1, IL18, UTS2, CD1D, PDIA3, TMSB10, IL18RAP, GIP, DEFB135, CCRL2, IL23A, RBP5, LBP, ISG20L2, IL6, GCG, MX2, HLA-E, NOD2, IL7R, PDGFRL, CELA1, GPR17, TNFRSF4, BPIFB2, HLA-DMA, CXCL11, LCP2, HLA-G, ANGPTL2, CD79B, CYBB, ADAR, IL17D, CCL4, CLEC11A, DEFB124, IL12A, SAA1, CXCR6, ACO1, PLAUR, ANGPTL5, DEFB108B, PPP3R2, CD3D, IL36RN, STC1, ADM2, PGLYRP3, TLR7, ROBO3, IFNA5, S100A9, NCR3, ACTA1, LIF, IL12RB2, RIGI, CHGB, S100A12, TNFSF8, CMKLR1, FAM3B, BPIFB6, ISG20, NR1I3, OASL, CYSLTR2, TNFSF18, ITGB2, ADA2, CHP2, LRP1, NFKBIE, OLR1, AREG, IL10RA, CCL14, NR4A1, GDF7, OBP2A, PRDX1, HTR3B, PGF, NFYC, CMA1, CXCL10, CXCL16, SSTR2, TAPBP, S100A3, PPARG, ACVRL1, HTR1A, LRSAM1, ICAM1, CD79A, HLA-DRA, LILRB3, B2M, LYZ, LGMN, RABEP2, DHX58, GDF15, CHIT1, HSPA6, TMSB4X, ISG15, SEMG2, LTB, PLAU, CXCL9, CCR5, SLC29A3, RXRB, STING1, IL16, RETNLB, IL3, SH3BP2, FGF23, CXCL8, INSL4, FGF7, BMP1, C8G, GAST, ESR1, INHBA, HLA-DPA1, MMP9, CCL19, GPR33, OPRD1, FGF21, CD72, TYK2, S100A5, PDGFRB, PLCG1, TNFRSF10C, VCAM1, IFNE, RASGRP1, TG, FGR, CTLA4, AMELX, PLXNB1, SOD1, AMH, RNASE2, S100A11, HLA-F, LCN8, SEM1, EBI3, SLC22A17, PSMD3, MYDGF, VAV1, NFATC2, CCL3L3, SAA2, PRKCB, C5AR1, CCL4L2, IL2RB, HLA-A, ANGPTL6, PLXNA3, CSF3, IL19, XCR1, TNFSF13B, IL10, TNFRSF21, TNFSF4, TOR2A, CD86, AKT2, FLT4, CD48, GDF3, KLRC1, UCN3, CD8B, CCR9, PROCR, PTGER4, ADRB2, ITGAL, HLA-DMB, XCL1, CD40LG, NR5A1, GDF11, BLNK, IL11RA, LHB, KLRC4, SHC4, HLA-DOB, TGFB1, ROBO1, PTK2B, CXCR1, VIPR2, HFE, GNLY, IL22, PGC, PDCD1, GBP2, KIR2DL3, TEK, KLRC2, PSMB8, CXCL2, PTPRC, PTHLH, RARG, IGF1, BST2, IL2, LCN2, MANF, HLA-DQA2, CD3E, NCR1, FPR1, LTBP1, IL27RA, CD14, CCL25, IL10RB, GAL, GZMB, PSMD13, CORT, HLA-DPB1, PDGFD, IL15, LTA, FGF4, CD1E, BCL3, SEMA3G, CCL23, CIITA, ADM, CTSS, TNFSF10, IFNW1, CCR4, SERPIND1, IFNA21, NR5A2, ERAP2, SEMA7A, PTGER3, TAC1, LECT2, CXCL17, CCL24, SH2D1B, CD209, CTF1, OPRM1, HTN1, RBP7, PTAFR, ZAP70, PCSK1, IRF9, TNFRSF12A, CD1B, FABP5, BTK, TNFRSF13C, HLA-DQB1, IL36A, CCL13, FASLG, APLN, INPP5D, TNFAIP3, TSHR, S100A2, IKBKE, PTPN6, NTS, GREM1, CGA, INSL3, TXK, TYROBP, HDGF, AMBN, HNF4G, CGB7, RORC, INSL6, GRK2, CGB8, CRP, FAM3D, CD8A, TNFRSF9, NOX3, ICAM2, RETN, FURIN, HLA-DQA1, IL9R, IL12RB1, TNFSF14, VGF, SDC1, IRF1, SEMA6A, S100P, KIR3DL2, FLT3, IL21, FCGR3A, TYMP, IL17RD, CMTM3, HLA-DRB5, CCL15, IL17RE, PIK3R5, MAPT, GMFG, PRF1, IL11, PPY, TNFSF11, RAC2, PSMD8, POMC, IRF3, RNASE7, KIR3DL1, SRC, CD19, IL7, ESRRA, INS, ANGPTL4, HLA-DRB1, PAEP, PTGER1, DCD, CCN3, SLIT1, NFATC4, TINAGL1, APOBEC3F, PNOC, PMCH, HCK, PROK1, TKFC, OAS1, MSR1, GH1, PTGDR, PSME2, S100A7, TMPRSS6, PIK3R3, CSF1R, TNFRSF18, CSF2RA, C5AR2, NR0B1, CCN1, NFKBIB, IL17RA, NOX5, CD1C, CD70, IDO1, SCGB3A1, SOCS1, PLCG2, PIK3CG, CCL22, CCN2, STC2, TAPBPL, IL20RB, SYK, CGB5, CCL21, CCL16, AMHR2, CCL27, UNC93B1, CCL20, SKIC2, ULBP2, MICB, JAK1, CNTF, PSMD4, PF4, AEN, SEMA4G, CXCR3, PAK1
